Paper: PMC8391117
Source: Rummagene, which extracts columns of genes from supplementary tables. Genes are given as human symbols even where the study used another organism, and not in the table's order.

Column: genes-12-01107.nxml--Gene
Caption: contributes to intramuscular fat formation. TGF-β, integrins, and cell migration factors represent ECM-related signals (**Table 1**)  List of differentially expressed genes related to the extracellular matrixIntramuscular FatTGFB2TGFB3TGIF1SMAD7CHRDTGFBR1TGFB1SMAD2SMAD3SMAD4SMAD6ITGA2ITGB1ITGB6ITGA6CXCL5CXCR4FGF9FGF13RASGRP3ARHGEF26ARHGAP10ARHGAP24DLC3
Genes (24): STARD8 SMAD2 ITGB6 TGFB3 TGFB1 CXCL5 CHRD ARHGEF26 TGIF1 ITGA2 RASGRP3 TGFB2 CXCR4 ARHGAP10 FGF13 ITGA6 SMAD3 SMAD7 ARHGAP24 TGFBR1 ITGB1 FGF9 SMAD6 SMAD4
